Gene lists read by software from the paper's tables and supplementary files (Rummagene). Names were converted to human gene symbols, whatever the organism studied; row order is not kept.

Genes (946): S100A16, CWC15, HSBP1L1, COX6C, ILF2, CAVIN3, CA2, LAMTOR1, SEC61G, RPL22L1, CHMP2B, MT-ND2, KNOP1, DNAJB1, ARRDC1, SLC16A3, TAF1D, LYAR, SLC26A2, ARL16, MYLK, MYL9, RPS3A, PSMB7, FKBP1A, CP, MYO6, HNRNPH1, HMGB1, S100A1, KLK5, UBE2L3, BNIP3L, NDUFA1, PDCD6, ATP6V0E1, CD82, DSP, BHLHE41, TPM2, SCGB3A1, RPS15A, RNF150, PHLDA1, PCBD1, RPS28, RB1CC1, FBXO32, STARD10, ENO1, ARF6, JPT1, CSTB, HERPUD1, HOOK3, BGN, S100A10, HSPA1A, PHGDH, PIN4, BICDL2, ELF3, KRT18, STAP2, TTC1, ZNG1A, FBP1, TUBB, EMC3, CDC42EP5, MUC1, MRPL21, NICOL1, SIAH2, MUCL1, MGST1, ST14, C12orf75, RPS27A, RPL4, LCN2, MT-ND5, HIGD2A, TMEM70, HDLBP, TMEM64, EPCAM, THBS1, TCEA1, PDIA6, TMED3, DUSP1, PRDX2, HDAC2, PAM, PDLIM2, SPHK1, RTRAF, SPDEF, TPI1, CHCHD2, SMC4, HILPDA, OSTC, ANXA3, CAP1, RAB25, DHRS7, CXCR4, NR4A1, RAMP2, BUD23, CKB, OSR2, CD109, RPL23A, CAPS, RRBP1, EFCAB10, NTRK2, ZMYND8, EVL, MTUS1, SKP1, RPS2, OLFM4, WDR1, YWHAH, LPIN1, TMEM208, TMCO1, PNISR, ABCC3, CLTB, MMP7, MCTS1, TMEM238, GADD45G, MT-ATP8, CHI3L2, KRT14, AREG, SERPINA5, MTIF3, KRT17, EHF, NAPRT, SLC39A6, NDRG1, FXYD3, RPS21, COMMD2, CCDC85B, SOCS3, CD302, XBP1, RBP1, CDC37, FCGRT, TMC4, ARL4C, LAMTOR2, ARLN, DDX21, DYNLT1, PYGL, PAGE2, COX6A1, DNAJC1, PCSK1N, RAC3, BLVRA, COPZ2, UBL5, PYCR1, PMAIP1, PDIA3, PSMC3, CHMP2A, MT-ND4L, ARF5, GGCT, UQCR10, KRT19, MTDH, RHOV, VAPA, IFI6, S100A11, TAGLN, MPHOSPH8, DDIT4, PRRG4, NDUFB8, NDUFV2, ARPC4, PERP, PFDN6, RPL13A, PET100, MTA1, CCT2, P4HA1, AHNAK, DCDC2, GABRP, NFKBIA, PEG3, MYBPC1, SELENOF, SLC6A14, LRRC26, MYDGF, H3-3A, FN1, UBA52, CDH19, MT-CO1, MT-CO3, PON3, HLA-C, CALU, PSME2, FBXW5, SMAP1, TECR, PKM, FKBP10, RNF19A, HEBP2, TSPAN6, TPD52, FABP7, SDF4, BARX2, DHX36, UGCG, APRT, MXRA7, AARD, RAB11FIP1, SSBP4, SOX4, AFTPH, MRPS34, S100P, BTG2, UBE2S, RASIP1, CTSA, CXCL16, BID, APIP, RPL37, RPL21, BANF1, NHERF2, COXFA4L2, PKIB, MYL12B, FDFT1, RBBP7, GPNMB, RPL17, ITGB1, NEGR1, CALM1, CD164, WFDC2, GLRX, TNNT1, CCDC34, PBX1, PDK1, LRRFIP2, SPINT1, PSME1, NECTIN4, GPT2, HNRNPA0, TRMT112, EIF5, BCL6, GLUL, IMPA2, CCND1, SLBP, SLC12A2, TIMP3, CPQ, MANF, LARP6, BAMBI, TFCP2L1, EN1, SMIM14, NACA, GTF2A2, RPS9, UQCRQ, ZNRD2, EFEMP2, PA2G4, TMEM14A, CYB5A, SMIM22, RPL37A, RPL41, CENPW, BSPRY, ACTN4, ADIRF, FRZB, ATP6V1G1, PLAC9, MT-CO2, SCCPDH, MPC2, TUBA1B, H2AJ, ANKRD30A, RPL9, TRIM2, GGH, SMCO4, JTB, C1orf35, ANKRD36C, CHCHD7, PLOD1, RGS10, H2AC6, COX17, GPX1, ABRACL, VAMP8, TSC22D1, CIMAP1B, TRIM29, SLC5A3, TMBIM4, RERG, NUCKS1, CORO1B, GNG5, RPL27A, ATRAID, SYNGR2, NDUFA8, ZMAT2, HEBP1, TIMM13, CXADR, CEBPD, ARL4A, ANXA1, DSC3, MRPL41, COXFA4L3, SSR4, PDIA4, RBM39, RAPH1, HMGA1, RPL7, MFGE8, GIPC1, ELP5, NCK1, ARRDC3, MTSS1, RCAN1, PRKDC, HSPG2, NDUFB9, SSNA1, TMEM59, LAPTM4B, PHPT1, CD59, RPN2, ISLR, VPS29, TNFSF10, NR4A2, TXN, CHD9, SH3BGRL3, SCAF11, CITED4, PGM1, RAC1, N4BP2L2, LGALS3, RPL30, HSPA5, OAT, TGFBR3L, BPNT2, ID4, SEC62, MT-ND6, MT1E, IL32, PPP1R1B, OGFRL1, MSLN, INTS1, CYP27A1, RPL8, SELENOH, AGR3, PSMB3, RPS27L, ARL6IP5, TRAPPC1, PCDHB9, RPL10, HOOK2, RALY, BCAM, CREG1, ATP1B3, COA6, SEZ6L2, IRX3, PYDC1, IGFBP2, H3-3B, ADAMTS6, CRLF1, S100A13, CRELD2, MBNL1, TMSB4X, DMKN, ERRFI1, OCIAD2, ID1, PEG10, DNAJB9, HMGN1, RTL8A, MT2A, SAP30, HAPLN1, MGST3, PPHLN1, AKR1C2, ARID4B, RABAC1, LGALS1, NDUFS4, LOX, SF1, LAMP2, COX6B1, NNMT, CLTA, GABARAP, PMEPA1, APOD, IK, UQCRH, PSENEN, PLA2G2A, CLDN7, DHRS3, TUBA1A, RPS23, RWDD1, HSPH1, DUSP23, NPB, ATP5ME, IER5, RPS18, SELENOT, VKORC1, MIEN1, FTL, SYAP1, CMTM6, SET, EIF2S2, NDUFB2, RAMP1, PRSS23, PTGES3, PCMTD1, CCNL1, NPW, COX4I1, UFD1, DDR1, NDUFA7, EIF3D, SLC16A1, CYSTM1, NDUFA3, SELENOM, ATF3, ITM2C, SVIP, EEF1B2, BEX3, MRPS6, BCL7C, CIRBP, SUDS3, FKBP9, BST2, PGRMC1, MT-ND3, ATOX1, DLX5, S100A4, UFC1, PDIA2, SSB, SLC2A1, RIPK2, PIH1D1, CD81, RPS7, HNRNPAB, CALM2, ATP5MK, PDCD4, CLIC1, SPATS2L, TAGLN2, MACROH2A1, SELENOP, TCEAL4, GOPC, DDAH2, PGAM1, CAMTA1, RABL6, GCNT2, ATP1B1, RTN3, SCRG1, RBMX, CLU, NUCLEOLIN, RPS5, ANP32A, CST6, DDT, TRIM56, UPF3B, MRFAP1, CFD, IRS2, GAPDH, MGP, SLC4A1AP, TACSTD2, RHEB, LGALS7B, CA9, CXCL14, ATP5MG, SNORC, JUP, ANKRD11, CPXM2, CENPV, PPA1, ZNRF1, MOXD1, TTYH1, BRK1, ANGPT1, SERPINB6, SDC2, RARRES1, RAB5IF, RPS20, ACTB, MAFB, EIF6, EMP2, C1GALT1, DPY30, PSMB4, CDV3, C1R, CDK2AP1, HLA-E, HINT1, GABARAPL2, IFI27, C1S, BIRC3, CTTN, SCGB2A2, IGF2, MAL2, COL2A1, KLK7, PRXL2A, NDUFAF3, PLOD3, NDFIP1, CLDN3, ARGLU1, COL9A2, OFD1, TRPS1, ATP5MC1, FZD9, MAP1LC3B, VIM, HNRNPK, S100B, OCIAD1, VGLL1, TSPAN13, SDF2L1, MT-ATP6, LSR, POMP, TXNIP, KRT15, NDUFB4, GRHPR, B2M, GNAS, ATP6V1E1, XAGE3, CTHRC1, LYPLA1, PRSS8, UBE2V2, NDUFS8, PDLIM3, UQCC5, CBX3, LY6D, RNF7, MT-ND4, ATP5F1C, SYPL1, ELOC, BHLHE40, COX7C, NOP53, LDHB, RANBP1, SLC75A1, CRYAB, AGR2, TMEM141, CSTF3, PLAAT4, BACE2, TFF1, DUSP2, FKBP7, NPM1, EIF5AL1, EID1, PHLDA2, CD320, SNRPE, BLVRB, NHERF1, SRM, RCN3, RND3, LURAP1L, OSMR, TSTD1, COX7A2, SYF2, CLDN4, NPDC1, JUN, MT-ND1, LMO4, ANXA2, VGLL4, A2M, PRPSAP1, IER2, LSM7, TCF25, RPS24, MARCKS, KRT6B, EMID1, FKBP3, CCT3, KLK6, DDX17, CCN2, CALML5, KLF6, TMEM126B, EIF2A, GATA3, NDUFC2, CXCL2, APLP2, CTSC, CALR, CD46, MFAP2, ZCRB1, ELP2, CTBP1, KLK10, MIF, FNBP1L, P4HB, ICA1, KDELR2, TRAM1, PSMB8, PEX2, FH, UBE2A, SOX8, NMT1, SDR16C5, BNIP3, CAPN1, PRRC2C, MEF2C, CCDC88A, RPLP2, LAMB3, MLPH, SOX6, RNF145, RPL13, GPM6B, MRPL24, CHORDC1, S100A7, ENSA, CHPF, ATP5MC2, EFNA5, GRIA2, MDFI, CHMP4B, FAM162A, CRIP2, MRPL15, H2BC5, LAPTM4A, EIF4A2, PEPD, EBPL, RPS16, PYCARD, CSPG4, TNFAIP2, NPC2, RPL34, FDPS, SFRP1, HES1, PON2, LSM3, RAB4A, SLC39A4, EEF1D, TM4SF1, RAB11A, ANGPTL4, DYNLRB1, TIMP1, SDC1, CKS2, RHOBTB3, OBP2B, ZNF703, TOMM7, CD9, LMAN1, GJA1, EIF3H, EMP1, RSRC2, NSFL1C, KHDC4, WWP2, NAA20, DDX5, CTNNAL1, CRABP1, HSP90AA1, RPLP1, EEF1G, SLC35B1, NDUFA2, SERP1, STMP1, ELF5, DYNC1I2, LDHA, EIF3M, CXCL3, TPM3, MRPS21, P4HA2, CKLF, C5orf46, GPC3, GLO1, EFEMP1, SOD3, MT-CYB, HEXA, RPS13, SOD1, PLSCR1, COL11A2, SLC25A5, ARPC5, CACYBP, ANKRD37, PLAAT3, IGFBP7, MIA, ALDH3A2, NHP2, FNTA, KTN1, SAP18, PGK1, CRABP2, KLHDC7B, MXRA8, ARPC3, DYNLL1, FDCSP, JUND, FBXO2, DCBLD1, EIF1AX, CSNK1A1, SQSTM1, YWHAE, ECHDC1, PSMA4, C1orf122, TRIM54, TAF7, PRDX4, MGST2, CYBA, FABP5, CIB1, HNRNPA2B1, RPL28, KRT81, SLPI, NFIB, ACAN, S100A14, LMNA, CCDC80, KRT7, EMP3, PPP1R15A, ERGIC3, HSPB1, SUB1, EIF5A, COX7B, COL9A3, CCDC174, VEGFA, H1-2, U2SURP, EIF3J, KRT5, CDH1, CD24, TPM1, SAT1, RPS12, HCFC1R1, SNAI2, TFF3, SCGB1D2, C18orf32, CEBPB, CRIP1, DSC2, CLEC11A, FKBP4, BSG, PNN, CDKN2A, RPS29, LY6E, IRF1, TYMP, PPIB, TMEM123, GCSH, EDF1, CXCL1, UPF2, TSPAN4, SNRPB2, RPL36A, RAB34, KRT8, SLC38A1, MYL12A, PLAG1, SH3BP5, AZGP1, ASPH, PAXX, APP, DPYSL2, HSP90B1, PCOLCE, TTC14, MUC5B, MEF2A, GSTP1, NSA2, C19orf53, TMED10, RPL18A, CST3, SDCBP2, SNRPD3, RPL11, VDAC1, FGF2, DYNC2I2, CFL1, KLK11, RPL36AL, YBX3
Column: jci-134-164227-s198.xlsx-J53353_MULTI-gene

Genes (872): SGCB, S100A11, RBX1, HAPLN3, PSME1, HSPA5, EIF1, GOLGA7, FXYD3, UQCRH, KRT8, DDIT4, VPS29, GTF3C6, GGH, EVL, ATG101, EIF3E, PKM, RPS3, EEF1G, PTDSS1, LUC7L3, EMP2, TUBB2B, CHRAC1, WBP11, CFDP1, ANKRD35, HSPD1, MT-ATP6, SOX9, PHPT1, ETV6, GSN, DNAJC19, NDUFA1, ETHE1, LAMTOR1, RPL22, HSF1, H3-3B, COX6A1, ADIRF, GCHFR, CCDC85B, RSRP1, GJB2, RPA3, HMGA1, CRABP2, PLPPR3, SPINK2, HMGB2, RPL36A, B2M, SPON2, RPL13A, JUP, RPSA, RACK1, TXN, SELENOW, DYNLT1, IGFBP3, H2AJ, AGR3, MGST3, ECH1, RPLP1, FUOM, SUMO1, KLK6, LAPTM4B, ZNG1A, C8orf33, H3-3A, MRPL21, IL32, RPL13, CSNK2B, GADD45G, KRT23, SELENOH, YBX1, TGS1, GPAA1, RDH10, NDUFB4, SYT8, UBE2E2, PLEKHF2, ANKH, ESRRA, NOP56, ARL9, ANXA4, DPYSL2, KRT17, IGFBP7, PAFAH1B3, EIF3K, EIF2S2, RPS2, DNAJC1, SRSF3, HAGH, RALY, GGPS1, GPI, SCAND1, RPS29, LDHB, S100A10, NAA20, CTNNB1, RPL11, UBL5, INTS1, MMP7, COX17, RNF150, RPS26, PCLAF, MTFR1, REEP5, RAD23B, TMBIM4, NCBP2AS2, COX7A2, MCL1, RPL3, MLPH, METRN, MRPL15, NPDC1, FXYD5, PCOLCE, FBL, KRT14, RPS6, TRAPPC4, RPL27A, RBM25, STAU2, CPT1C, KLF6, RPL15, LCN2, DDR1, EEF2, TIMP1, EXOSC4, MT1G, FZD9, HP1BP3, RBIS, IDH2, LSR, RPL31, SCAF11, MRPL24, IFI6, NSD3, MRPL18, MRPL12, SEC61B, ANXA1, OST4, NSUN5, LMNA, POMP, CALB2, ACTG1, S100A16, RPL10, MT-CYB, STRAP, ISG15, DDX3X, IMP4, HNRNPA1, FTL, GADD45A, CAST, AHNAK, NFIB, PLAAT4, BNIP3, SEPTIN7, CDKN2A, MT-ND5, SLC6A14, PLSCR1, BTG1, MRFAP1, EDF1, ANAPC11, MRPS12, SNRPD1, TYMP, TMEM160, MT-ND3, MZT2A, KLK5, ATP6V0E2, COMMD7, TOP1MT, H1-2, RPS19, SENP6, VWA1, CHMP2B, S100A14, PDXK, TPD52L1, EPCAM, S100A4, SLC16A1, GPRC5A, NDUFC1, KRT15, ETFB, STMN1, DNAJC8, PRNP, MED10, HCFC1R1, NINJ1, XBP1, YIF1B, NDUFA2, CXCL3, SQLE, CREG1, CHMP4B, CIRSR, KTN1, ZNF703, HNRNPD, PGM2L1, CSAG1, CCDC34, MYL12A, CXCL14, NDRG2, IFI27L2, FTH1, SHARPIN, NFE2L2, MKI67, BRD2, CYB5A, IFI27, SYAP1, STOML2, RERG, FBLN5, PSMA1, RAB11FIP1, UQCR10, SCGB1D2, PSMF1, ZNF677, TPM2, ATP1B1, ARPC3, TESC, DDX24, RBM39, SLC52A2, KISS1R, H2AZ1, VAMP8, SH3BGRL3, MT-CO3, MPZL1, KRT7, DCDC2, CCNL1, SERBP1, COTL1, ARL4C, ATP5PD, AHSA1, MSLN, DEK, TRMT112, ATOX1, SMPDL3B, RPL37A, ELF3, APLP2, AGR2, HNRNPA1L3, RPS13, SDC2, RPS18, ZC3H15, CKS2, CCNI, NFKBIA, PSMG2, TRIM56, DYNLL1, YWHAB, RPL36AL, VKORC1, PSMB1, PHF3, UQCRFS1, BIRC3, OCIAD2, CENPW, ARID4B, MBNL1, MGST1, RBBP7, RPL32, LSM3, HSPE1, S100A6, PLPP2, BHLHE40, SMAP1, RPL10A, RPL7, TFCP2L1, H2AC6, PLAUR, PPIG, RPL28, GTF2A2, TOB1, AHI1, NDUFB3, RAB1A, WDR1, ZFP36L1, UBE2A, CRTAP, POLR2H, MRPL22, RGS10, MTUS1, MDH2, RPL5, CAPN1, ATP5MC3, RBMS1, SON, SCGB2A2, SDC1, ANKRD30A, BLOC1S1, RAC1, POU3F2, S100A2, ASPH, EMG1, ELN, RTRAF, PSMB4, TRIB1, COPS9, EIF3H, SFRP1, CNFN, SRRM2, DDIT3, DAD1, RPS4X, BAZ1B, PNISR, CST3, SH3BP2, MICOS10, PFDN4, SF3B6, CYBA, PDIA3, TUBA1B, RPS15, RTL8C, DCXR, TFF1, CPNE3, RPS21, HLA-C, RAC3, CHCHD7, THEM6, ITGA10, KRT16, ATP5ME, LAT2, HDLBP, TAPBP, PYCR1, TFF3, RAMP1, ISCU, PEBP1, TONSL, ZNF706, ANKRD11, RPS5, MT-CO2, PEG10, MZT2B, YBX3, YWHAH, AARD, MRPL20, VIM, RAB13, CTHRC1, KRT81, NR4A1, HLA-A, RPS14, SLC38A2, TUFM, CSTB, TRPS1, NHERF1, RIPK2, ANXA2, YWHAQ, MGP, FAM204A, SMIM10L1, IRS2, CCND1, DCBLD1, RPL14, ECRG4, EGR1, SMARCA5, RPL4, COMP, C19orf53, TTLL4, SNRPD3, RUVBL2, MT-ND2, PGM1, PSMB2, PFN2, CLK1, TMSB4X, ANP32B, COX5B, IER2, ANKRD36C, RPL8, PCSK1N, EIF4A3, OFD1, CLDN3, ELP5, EZR, MT-CO1, HDDC2, RPL21, RPL34, ARRDC3, UCHL1, MYO6, SOD2, CEBPD, KDELR1, BUD31, RPS9, TACSTD2, HSPA1B, NPM1, OLA1, KCNN4, CMSS1, OGFRL1, BHLHE41, STAT1, EBPL, PSMB3, SMIM14, RCN1, ELANE, TPM1, LGALS1, TIMM13, PET100, CP, EMP3, DPY30, RPL19, TNNT1, HSP90AA1, LPIN1, AQP3, EMP1, SNRPG, KLK7, DECR1, CHURC1, COMMD3, PRSS23, CRYAB, PIK3R1, CDK11B, LDHA, SMARCD3, PPP1R1B, MAGOHB, ZFP36, RSRC2, PRPH, COL6A2, TWIST1, MT-ND1, CLDN10, ANPEP, FXYD1, HERPUD1, MTA1, TUBB, KLF4, COXFA4L3, HEBP2, FDCSP, FOSB, SLPI, SEPTIN9, NME2, FOLR1, MT-ND4, LYPLA1, SRP14, FKBP3, PPP1R1A, ZG16B, ELOB, RPL30, PSMB8, RBP7, GAL, CD46, CYP27A1, JUN, HMGB1, RPLP2, RCN3, YWHAZ, SLC39A6, QPCT, WNT6, TSPAN4, CKS1B, RPS27A, SRP9, CYP24A1, ITM2C, RPL37, MYL12B, YWHAG, FAM177A1, SKP1, VGLL1, CYC1, CFD, PSMB7, TAX1BP1, RND3, JUND, LGALS3, MT1E, SUB1, ASS1, CRIP2, UBC, EAPP, STAP2, RAB11A, RPL29, TRAM1, C5orf46, VBP1, NCBP2, ARPC1B, PNN, PLAC9, RPS20, ATF4, P4HB, VDAC1, S100A1, UGCG, MRPL1, RPS15A, TMEM123, TMEM45A, STARD10, TMEM219, VPS28, TRIM2, DYNLRB1, CD63, VTCN1, PYCARD, AQP5, PPP1R14A, UFD1, CYSTM1, TPM3, NICOL1, PRKDC, HNRNPA3, CAPS, RPS27, SLC16A3, TXNDC17, FARP1, SUSD2, PDGFRA, DKC1, AREG, IMPDH2, SPATS2L, APIP, LAMP2, PPP1R7, ATP5MK, VAPA, SERPINE2, TNFAIP2, S100A13, CXCL2, SCGB3A1, ATP6V0E1, IFITM3, PFDN6, FABP7, TSLIG1, CCDC88A, HLA-B, DUSP1, FBXO32, PNRC1, ACTR2, ATP5MC1, SNX6, MTLN, MACROH2A1, EEF1D, COX4I1, PTPRK, DSC3, PTTG1, COMMD6, HEBP1, TTYH1, C9orf78, LY6E, GUSB, GATA3, MTCH1, RPS11, ROMO1, MT2A, TXNIP, RPS27L, ISYNA1, IMPA2, MTDH, ZNHIT1, RPL18A, CHI3L1, GNB1, SSR2, DDX17, RPL26, FNBP1L, CD59, MT1X, GPATCH4, COMMD8, SIGMAR1, STEAP1, PPP1R15A, PPDPF, TSEN34, NDUFAB1, MFAP2, MIA, MAFB, RPL36, COXFA4L2, ALDH3A2, UBE2L3, EIF3G, NPW, NDUFB9, GGCT, KRT18, ATP6V1E1, PTX3, CD82, MRPL51, NME1, TADA3, H2BC5, SDC4, MPC1, NXPH4, GTF2H5, BOP1, HINT1, IFITM2, MTSS1, FKBP11, ATF3, IER5, DCTPP1, ABRACL, CACYBP, ATP5MC2, SLBP, MAF1, S100B, TFAM, SULT2B1, BST2, PPP4C, PLOD1, TNFSF10, TCP1, SEC11C, ANKRD37, SUMO3, MORF4L1, CALML5, TPD52, HSPA1A, HM13, HILPDA, KRT6B, AURKAIP1, GLO1, TM4SF18, MAP4K1, PTMS, TBCA, S100A7, COX6C, MXD4, MRPL42, TM4SF1, RPS24, GABRP, KRT19, ADHFE1, RPL23A, KRT5, C8orf82, CD9, TSPAN13, SERPINB5, HSPA2, GLB1, BGN, TMEM141, DSP, APOE, CA2, WBP2, GLS, EIF5B, PLPP5, FABP5, DYNC1I2, AP2M1, DNAJB1, RPL12, VEGFA, HSP90B1, SDCBP, MAP4K4, BRD7, SLC75A1, ATP6V1G1, RPS16, DNAJA1, DLX5, SERF2, TECR, HES1, NDUFAF8, DDX5, RPS25, JUNB, AP2S1, PABPC1, RPL41, RPL35A, PHLDA2, EPHX1, IRF1, CTSD, TUBB4B, RHOB, WFDC2, TUBA1A, SLC39A4, DSC2, RPS17, CRABP1, SPCS2, NOP53, CLDN4, FCF1, LGALS3BP, CD320, GCNT2, PPP1R16A, PERP, TOMM7, BZW1, CHPT1, RPL9, CPNE1, SNRPB2, CPSF1, NQO1, UQCRC1, P4HA1, NSFL1C, MMP24OS, PLAAT3, NDUFA11, CLIC1, SMIM19, PIN4, COMT, CHMP2A, FRMD4A, COL9A3, GSTP1, NAPRT, PRTN3, C19orf33, RPUSD3, COPS5, MT-ND4L, RPL18, PSME2, RPL22L1, OLFM4, NDUFB1, BSG, PFDN1, RAB2A, ARL4A, ENO1, PSMA4, ECHS1, RPL17, OCIAD1, RFC2, RPS28, SDCBP2, SEM1, RPS8
Column: jci-134-164227-s198.xlsx-HCI010_MULTI-gene

Paper: PMC11364385 (part 5 of 11)
